Source: Rummagene, which extracts columns of genes from supplementary tables. Genes are given as human symbols even where the study used another organism, and not in the table's order.

Genes (23): ATP1A1, BCL11A, BMP2, CDC42, CDKN2A, EGR2, FGG, HDAC4, HPS6, IFIH1, IL6, LCP2, MAFF, MAPK1, NUP85, PIAS2, RAC2, REST, SAA1, SUMO3, THBD, THBS1, UBA2
Column: main.nxml--Unnamed_0
Caption: of the three GO processes were compared to DEGs in the four studied groups (**Table 2**)  Predicted protein functional analysis for the 8 genes that are significantly dysregulated in all the four groups and related networksNegative regulation of GC biosynthesisATP1A1BMP2RESTProtein SUMOylationNUP85BCL11ACDKN2APIAS2SUMO1P1IFIH1HDAC4EGR2UBA2SUMO3Blood coagulationMAFFFGGMAPK1HPS6IL6THBS1SAA1THBDLCP2RAC2CDC42Cell response to stessC5aR2Cathepsins

Genes (824): ABCD2, ABHD16A, ABHD8, ACAD11, ACADVL, ACOT13, ACSF3, ACSS1, ACY1, ADA, ADAMTSL2, ADAP1, ADAT2, ADAT3, ADRA1D, ADSS1, AEBP2, AGAP5, AGMAT, AHCY, AHSP, AICDA, AKAP17A, AKAP8L, ALDH3A1, ALG10B, ALG3, ALG9, ALOX5AP, AMFR, AMIGO3, AMN1, AMOT, ANAPC13, ANKDD1A, ANKRA2, ANKRD16, ANKRD34A, ANKRD53, ANKRD54, ANKRD65, ANKZF1, ANP32A, ANXA7, AP1S2, APC, APOL3, APOL5, AQP10, AQP9, ARF1, ARFRP1, ARHGDIB, ARHGEF10L, ARHGEF28, ARHGEF7, ARL14EPL, ARL17A, ARL8A, ARMC5, ARMC7, ARMCX6, ARPC2, ARSI, ASB6, ASIC2, ATG4D, ATN1, ATOX1, ATP1A1, ATP6V1F, ATP8B2, ATXN3, ATXN7L2, B3GALT2, B4GALT2, B4GALT3, BAALC, BASP1, BBS4, BBS5, BCAR1, BCAS4, BCL11A, BEND5, BLMH, BLOC1S1, BMP3, BMX, BOD1, BOLA3, BRSK1, BSDC1, BTBD8, BTF3L4, BTNL8, BUB1B, C10orf67, C11orf16, C12orf42, C16orf54, C1D, C1orf159, C1orf226, C1orf87, C21orf58, C2CD4A, C3AR1, C5AR2, C6orf163, CA1, CA14, CABP1, CABP7, CACNA1A, CALB2, CARD16, CASP4, CASP8AP2, CCDC121, CCDC137, CCDC154, CCDC160, CCDC22, CCDC28B, CCDC59, CCDC61, CCDC62, CCDC71L, CCDC9, CCL24, CCL26, CCL3, CCL8, CCM2, CCNB3, CCNP, CCR1, CD180, CD27, CD53, CDC25A, CDC34, CDC37, CDC42, CDCA7L, CDKL2, CDKL4, CDKL5, CDKN2A, CEACAM21, CECR2, CEMP1, CENATAC, CENPM, CERS1, CERS5, CERS6, CETP, CFAP276, CFHR3, CHCHD1, CHFR, CHI3L1, CHRNA5, CHRNA7, CISD2, CKS1B, CLDN2, CLEC4E, CLUL1, CMC2, CNBP, CNOT7, COG1, COL16A1, COL22A1, COL8A2, COL9A3, COLQ, COMMD3, COXFA4L3, CPB1, CRISPLD1, CRY2, CSDE1, CSNK1D, CTCF, CTRC, CTSS, CTSW, CXCL10, CXCL17, CYB561D1, CYBB, CYP17A1, CYP19A1, CYSTM1, DAAM1, DAPP1, DBNDD1, DBR1, DCAF16, DCDC2B, DCHS2, DCTN6, DDHD2, DDOST, DDX17, DDX23, DDX5, DDX60, DEFB1, DET1, DEXI, DHDH, DHRS9, DHX35, DIRAS3, DKK3, DLL1, DNAJB4, DNAJC17, DNAJC28, DOLPP1, DORIP1, DPH5, DTWD2, DUOX1, DUSP28, DUSP3, DYNC2H1, DZANK1, EAF2, EDC4, EFCAB11, EFHC2, EFNB3, EHD4, EHMT1, EIF1B, EIF2AK1, EIF2AK2, EIF2AK4, EIF2B4, EIF3B, EIF4E2, ELF1, EMB, EME1, EME2, ENOX2, ENTPD5, EPHB1, EPN1, EPS8L1, ERC2, ERCC6L, ETAA1, ETNK2, ETV2, EVI5, EYS, EZR, F8A1, FAAH, FAM111A, FAM117B, FAM131A, FAM131B, FAM13B, FAM168B, FAM209A, FAM20B, FAM222B, FANCC, FAR2, FAU, FBN1, FBXL2, FBXL8, FBXO41, FCER1G, FCN1, FDCSP, FDXACB1, FEM1C, FFAR2, FGD4, FGF17, FGF5, FGG, FGL2, FHDC1, FITM1, FKBP1A, FKBPL, FLAD1, FLNC, FLRT1, FLT3, FN3K, FOXO3, FPR1, FRRS1, FSAF1, GAL3ST1, GALNT1, GARIN5A, GAS2, GAS2L2, GASK1A, GBP4, GBP5, GCFC2, GCSH, GDF10, GET4, GGA2, GGCT, GGTLC2, GIMAP4, GLRB, GLTPD2, GMDS, GNAT1, GNB1L, GNG10, GNL1, GOLGA3, GOLGA5, GOLGA8A, GPATCH1, GPN2, GPR137C, GPR63, GPR65, GPRIN2, GRAP, GRHL1, GRHL3, GRIK5, GSTCD, GSTO2, GZMM, H2AC25, HCAR2, HCAR3, HEATR6, HERC2, HERPUD1, HES2, HEXB, HEXIM2, HIRA, HLA-DRB5, HLTF, HNRNPA1L2, HOMER1, HOXC8, HPGDS, HPS6, HSD17B7, HSDL1, HUNK, IDI2, IDO1, IER2, IFI30, IFI44L, IFIT2, IFIT3, IFITM1, IFITM2, IFT43, IGSF22, IKBKG, IL12RB1, IL18RAP, IL1A, IL1R1, IL1RN, IL2RG, ILKAP, ILRUN, IMPDH2, ING5, INPP1, IP6K3, IQCK, IQGAP3, IRF2, IRF7, ISG20L2, ITGB1BP2, ITPRIP, IZUMO1, JAG1, KAT5, KATNB1, KBTBD6, KCNE3, KCNH2, KCNJ12, KCNJ2, KCNJ8, KCNRG, KDM1A, KIAA1549L, KIAA1586, KIAA1614, KIAA1671, KICS2, KIF11, KIF19, KIFAP3, KLF12, KLF8, KLHL8, KLK10, KNDC1, KNSTRN, KRABD3, L2HGDH, LAGE3, LAPTM4A, LCA5L, LCP1, LCP2, LEAP2, LEFTY2, LENG1, LGALS3, LILRA5, LILRB2, LILRB5, LMBRD2, LMCD1, LMTK1, LOC728743, LPAR6, LPXN, LRFN4, LRIG3, LRRC40, LRRC57, LRRK2, LRSAM1, LRTM3, LSM1, LYSMD1, MAFF, MAGI3, MALL, MANEAL, MAP6, MAPDA, MAPK1, MAPK7, MAPK8IP1, MAPKAPK2, MARK1, MARK3, MATK, MBTD1, MCCC2, MCEE, MCM2, MCM7, MCTS1, MDC1, MDGA1, MECP2, METTL15, METTL23, METTL8, MGLL, MGRN1, MIA3, MICAL3, MIER1, MIPEP, MMAA, MMP24, MNAT1, MOAP1, MORC2, MOSPD1, MPEG1, MPI, MPP1, MPRIP, MRPL18, MRPL4, MRS2, MSH2, MTA3, MTM1, MTRES1, MTX3, MX2, MXD1, MYH14, MYZAP, NAB1, NACA, NALF1, NAT9, NCDN, NCSTN, NDNF, NDOR1, NDUFAF5, NDUFS2, NEDD9, NEXN, NF2, NFATC2, NFATC3, NFKBID, NFX1, NIBAN2, NIF3L1, NKTR, NME1, NMT2, NOA1, NOB1, NOL8, NOP56, NPL, NPRL2, NRBP1, NRDE2, NUDC, NUDCD3, NUP37, NUP43, NUP85, OAS2, OAS3, OLA1, ORAI1, OXR1, P2RY13, P2RY14, PABPC1, PACSIN3, PAMR1, PARP12, PARP2, PARP8, PARVG, PATL1, PCBD1, PCDH12, PDE8B, PDGFRL, PDS5B, PDZD11, PEX26, PFKL, PGM2, PGS1, PHACTR1, PHACTR2, PHC2, PHRF1, PIAS2, PIGR, PIGV, PIH1D1, PIK3IP1, PIM2, PLAAT4, PLAC8, PLCB3, PLEKHJ1, PNN, POFUT2, POFUT3, POGLUT2, POLDIP3, POLR1D, POLR2A, PPP1CA, PPP1R13B, PPP6C, PPP6R2, PRELID1, PRKAB1, PRKCZ, PRKX, PROK2, PRRC2A, PSMB10, PSMC3, PSMC5, PSMD13, PTBP2, PTCD2, PTK2B, PTK7, PTS, PYCR2, PYGO2, QPCT, QTGAL, RAB3B, RAC2, RANBP3, RANBP9, RAPGEF1, RASA1, RASGEF1A, RBCK1, RBFOX2, RBMX2, RCC2, REEP2, REV3L, RFTN1, RGL1, RGL4, RHBDL3, RNF123, RNF126, RNF20, RNF216, RPAP2, RPL18, RPL23, RPL23A, RPL36AL, RPL4, RPL7, RPL9, RPLP0, RPP25, RPS14, RPS16, RPS18, RPS19BP1, RPS3, RPS4Y1, RPS5, RPSA, RRP15, RRP36, RRP7A, RSAD1, RTN1, RTP4, RUFY3, S100A11, S100A12, S100A8, SAE1, SAFB2, SAMD10, SAMD9L, SAP30BP, SCML2, SEMA3B, SEMA3E, SERPINA1, SERPINB9, SFT2D1, SFTPA1, SFTPC, SGSH, SHFL, SIGLEC8, SIM2, SIRAL1, SIRPB1, SKIC2, SLAMF1, SLAMF7, SLC18B1, SLC25A3, SLC25A36, SLC25A44, SLC25A45, SLC27A5, SLC28A3, SLC35C1, SLC38A7, SLC47A1, SLC5A8, SLC6A17, SLTM, SMAD7, SMAP1, SMOC1, SMTN, SMTNL1, SNAI1, SNRNP27, SNX6, SOS1, SPAG17, SPIB, SPIN3, SPRR1B, SPRR2A, SPTLC2, SPTLC3, SRCAP, SREK1, SRRM2, SSBP1, SSBP2, SSR4, SSTR5, STAP1, STARD5, STAT6, STAU2, STK24, SULT1B1, SUPT4H1, SUPT6H, SURF6, SV2A, SYNGAP1, SYNGR2, TAF11, TALDO1, TAOK3, TBC1D10B, TBC1D16, TCF23, TCF7L2, TDRD6, TDRD7, TEKTIP1, TENM1, THAP6, TIMM10B, TIMM17B, TIMM23, TIRAP, TJAP1, TLR6, TMBIM1, TMEM107, TMEM170A, TMEM187, TMEM212, TMEM252, TMEM255A, TMEM50A, TMEM69, TMEM71, TMEM92, TMLHE, TMSB15B, TNFAIP2, TNFRSF10C, TNFRSF19, TNS1, TOMM20L, TOR1B, TP53, TPD52L2, TRA2B, TRAP1, TRHDE, TRIB1, TRIM14, TRIM38, TRUB1, TSPAN16, TSPAN17, TSPAN19, TTC1, TTC13, TTLL5, TWIST2, TXLNA, TXNDC12, TYROBP, UBE2G2, UBE2L6, UBN1, UNC13A, UPK2, UPP1, USP1, USP7, VASP, VAV1, VPS37B, VPS4B, WBP1, WBP1L, WNT7B, XRN1, YIPF2, YKT6, YWHAE, ZBP1, ZBTB49, ZC3HAV1, ZC4H2, ZDHHC6, ZMYM4, ZMYND12, ZNF100, ZNF184, ZNF250, ZNF331, ZNF397, ZNF43, ZNF461, ZNF467, ZNF502, ZNF610, ZNF75A, ZNF81, ZNRD2, ZNRF3, ZSCAN16
Column: mmc1.xlsx-Sheet8-human
Caption: Multimedia component 1

Genes (1146): AAK1, ABCC11, ABCG1, ABHD2, ABHD6, ABI2, ABLIM1, ABR, ABTB3, ACAA1, ACER2, ACSL1, ACTN1, ACTRT3, ACVR2A, ACYP2, ADAM28, ADAM32, ADAMTS15, ADAMTSL5, ADCY1, ADD3, ADPGK, ADPRHL1, ADRB2, AEBP2, AFAP1, AFAP1L1, AGA, AGBL3, AGL, AGO2, AHCYL2, AIFM2, AIM2, AKR1B1, ALAD, ALCAM, ALDH6A1, ALOX15, AMPD3, ANGPTL4, ANKAR, ANKH, ANKLE1, ANKLE2, ANKRA2, AP4M1, APPBP2, ARF4, ARHGAP25, ARHGEF2, ARHGEF37, ARHGEF40, ARL15, ARL6IP1, ARMC1, ARMC9, ARMCX4, ARRB1, ARRDC2, ARSK, ARSL, ASB1, ASB2, ASMTL, ASPH, ASPRV1, ASRGL1, ASS1, ASTN1, ATF7IP, ATG16L2, ATG4B, ATG9B, ATP1A1, ATP6V1G2, ATP7A, ATPAF2, ATXN7L3B, B4GALNT2, B4GALT1, BACE1, BATF2, BBOX1, BCAT1, BCL2A1, BCL7A, BHLHE40, BID, BIRC3, BLNK, BLOC1S6, BLTP1, BMAL2, BMP2, BPGM, BPTF, BST2, BTG3, BTN2A1, C15orf62, C1QL1, C1QTNF1, C1RL, C1orf210, C1orf74, C20orf203, C20orf96, C21orf58, C2CD4A, C3, C3orf38, C4orf36, C5AR1, C6orf163, CA6, CACNA1D, CACNA1G, CACNG8, CAD, CAMK2D, CAPN5, CAPN9, CARHSP1, CASS4, CATSPERG, CCDC102B, CCDC14, CCDC160, CCDC50, CCDC80, CCL20, CCN2, CCND2, CD109, CD2BP2, CD40, CD74, CD86, CD96, CDC25B, CDC40, CDC42BPA, CDC42EP2, CDCA2, CDCP1, CDH1, CDH10, CDK11A, CENPA, CENPP, CEP152, CEP55, CEP68, CEP72, CETN3, CFAP144, CFAP418, CFB, CFI, CFLAR, CGRRF1, CHCHD6, CHKA, CHST2, CLCA2, CLDN19, CLEC2B, CLIC6, CLIP3, CLMN, CLN8, CLU, CLXN, CNDP2, CNGB1, CNTNAP3B, COBL, COL22A1, COL4A1, COL8A1, COPG1, COX20, COX4I1, COXFA4L3, CPA4, CPNE7, CPT1A, CRBN, CRCP, CREBL2, CREG1, CRPPA, CRYM, CSF1R, CSF2, CSF3, CSGALNACT1, CSTB, CTDSPL, CTSC, CTSF, CTSH, CUL9, CXCL1, CXCL10, CXCL14, CXCL16, CXCL2, CXCL3, CXCL5, CXCL6, CYP27B1, CYP27C1, CYP2E1, CYP39A1, CYRIA, DAB2, DACH2, DAD1, DAPK1, DAPP1, DAZAP1, DBP, DCAF16, DDHD1, DDIT4L, DDX23, DDX41, DDX52, DDX60, DEK, DESI1, DGCR6, DGCR8, DGKG, DHDDS, DHPS, DKK3, DLG2, DLG5, DMXL2, DNAI3, DNAJB1, DNAJC11, DNAJC12, DNAJC15, DNAJC24, DNHD1, DPP3, DRAM1, DRC12, DRP2, DSC2, DSC3, DSG3, DTD2, DTX3L, DUSP10, DUSP4, DZIP3, EBAG9, EDIL3, EDN1, EEF2K, EFCAB7, EFNA1, EGF, EGFL6, EGR2, EHD1, EHD4, EIF3H, EIF6, ELOVL4, ENDOD1, ENKD1, ENO2, ENTPD3, ENTREP1, EP400, EPDR1, EPHA4, EPOR, EPSTI1, ERI2, ERI3, ERN1, ESYT2, ETS1, EXOC6B, EXT1, EXTL2, EYA2, EYA4, F3, FAABTP, FAHD1, FAM161A, FAM167A, FAM169A, FAM181B, FAM43A, FAM50A, FAM86B1, FARP2, FAT2, FAT4, FBXL12, FBXO32, FERMT1, FGD6, FGF1, FGFR1, FGFR2, FHDC1, FKBP1A, FLAD1, FLNB, FLOT1, FMO3, FMO5, FMR1, FN1, FNIP1, FOCAD, FOSL1, FOXA1, FOXC1, FOXN3, FOXO1, FOXO3, FOXRED1, FPGT, FRAT1, FRS2, FST, FUNDC2, FUOM, FUT2, FXR2, G0S2, GABRP, GALNT2, GALNT6, GAMT, GASK1B, GATA3, GBP1, GBP6, GIT2, GJB2, GJB4, GLI3, GLRX3, GMCL1, GMPPA, GNA15, GNPDA2, GNS, GOLGA6L4, GOLGA7B, GOLGB1, GOLM1, GORASP1, GPCPD1, GPNMB, GPR107, GPR108, GPR155, GPR27, GPR87, GPRC5B, GPRC5C, GPS2, GPSM3, GRAMD1B, GRB14, GRHL1, GRIN1, GRPEL2, GSDMA, GTF2IRD2B, GTPBP2, GUCA1B, GZF1, H2AC13, HAGH, HAP1, HAPSTR1, HAS3, HBEGF, HCAR3, HCN3, HDAC4, HDAC7, HDGF, HEBP2, HECTD3, HEG1, HEPH, HEPHL1, HEXIM2, HEY2, HFE, HHIPL1, HIPK2, HIVEP1, HIVEP2, HK2, HLA-F, HLCS, HNRNPUL1, HOXA11, HOXA5, HPX, HS1BP3, HS3ST2, HSD17B11, HSH2D, HSPBAP1, HYI, HYOU1, ICAM1, ICAM2, ICOSLG, IDI1, IER3, IFFO2, IFI27, IFI27L1, IFI35, IFI44, IFI44L, IFI6, IFIH1, IFITM1, IFNGR1, IGFBP3, IGFBPL1, IGSF23, IGSF9B, IKBKE, IL11RA, IL13RA1, IL15, IL19, IL1A, IL1B, IL1RAP, IL23A, IL32, IL36G, IL6, IL6R, ING5, INHBA, INPP4A, INPP5D, IRAK2, IRF2BPL, IRF9, ISCA2, ITGA5, ITGB3, ITPRIP, IZUMO4, JMJD6, KBTBD3, KCNH2, KCNMA1, KCNRG, KCNS3, KCTD1, KCTD11, KDM6A, KEAP1, KHDRBS3, KIAA0513, KIAA1671, KIF1A, KLF4, KLHDC2, KLHDC8B, KLHL42, KLHL6, KLK13, KPNA5, KRABD5, KRT15, KRT24, KRT6B, KRT75, KRTAP19-1, LAMA1, LBH, LCN2, LENG9, LETM1, LETMD1, LGALS8, LGALS9, LGALSL, LGI3, LIF, LMO7, LNPEP, LONRF1, LOX, LPAR3, LPCAT3, LRG1, LRRC34, LTB, LURAP1L, LXN, LYN, LYSMD2, MAFF, MAMDC2, MAN1A2, MAN1C1, MANBA, MANEA, MAOB, MAP2K1, MAP2K6, MAP3K8, MAP7D2, MARCO, MATCAP2, MATN3, MCM4, MCOLN3, MCTS1, MEAF6, MECOM, MED27, MEF2A, MEGF9, METAP1, METTL22, METTL4, MFSD1, MFSD6, MGAT3, MICB, MID1, MKLN1, MKNK1, MLF1, MLKL, MLLT10, MLLT11, MLPH, MME, MMP1, MN1, MOB3B, MOCOS, MOCS2, MORC3, MPI, MPST, MPZL1, MRGPRX3, MRPL51, MRPL52, MRPS7, MSRB3, MT1X, MTFR1L, MTSS1, MTUS1, MUC21, MVB12A, MX1, MX2, MXRA5, MYEOV, MYLK, MYO18A, MYO1F, MYO5C, MYOM2, N4BP3, NAGS, NCAPG, NCCRP1, NCOA7, NDRG2, NDUFB8, NECAP2, NEDD9, NEFM, NEK3, NES, NEURL1B, NFIL3, NFKB1, NFKB2, NFKBIA, NFKBIE, NFKBIZ, NFRKB, NHLH2, NHLRC1, NIBAN1, NID1, NIPAL2, NIPAL4, NKX3-1, NLGN2, NLRP14, NME5, NOP2, NPHP4, NPNT, NPTXR, NR1D2, NRF1, NRIP3, NRK, NRP1, NTN4, NUAK2, NUDC, NUPR1, OAF, OAS1, OAS2, OAS3, OGDH, OLFML2A, OLFML3, OPA1, ORMDL3, OSBP2, OSCAR, OSCP1, OTUD1, P2RY2, PACSIN1, PADI2, PANK1, PAOX, PAPOLG, PARD6G, PARP12, PARP14, PARP9, PAX8, PBX1, PCCB, PCDH12, PCDH15, PCDH7, PCDHGA11, PCDHGA7, PCDHGB7, PCF11, PCSK9, PCYOX1, PDE3B, PDGFB, PDGFD, PDIA4, PDIA5, PDK2, PDPN, PDZK1IP1, PEAR1, PEDS1, PELO, PELP1, PER3, PGBD4, PGLYRP4, PGRMC2, PHB2, PHF1, PHF3, PHTF2, PI3, PIGK, PIK3CD, PIK3IP1, PINLYP, PKD2, PKIA, PKN2, PKP1, PLA2G4C, PLAAT2, PLAAT4, PLAGL2, PLAT, PLAU, PLAUR, PLCE1, PLCXD2, PLEK2, PLEKHH2, PLK3, PLSCR1, PLXNA4, PMPCB, PNMA3, PODXL, POGLUT3, POLB, POLE2, POLR3E, POMGNT1, POU2AF1, POU2F2, POU2F3, POU3F1, PPARGC1A, PPFIA4, PPIF, PPM1J, PPP1R14B, PPP1R15A, PPP1R15B, PPP1R27, PPP1R3C, PPP1R7, PPP2R1A, PRCC, PRDM1, PREB, PREX1, PRICKLE1, PRKACB, PRKX, PROS1, PRRG4, PRSS23, PRSS3, PRSS35, PSAP, PSMB8, PSMB9, PSMD3, PSMD9, PTAFR, PTEN, PTER, PTGES3L-AARSD1, PTGS2, PTPN2, PTPRQ, PTPRZ1, PUM2, PWP2, QPRT, RAB15, RAB28, RAB30, RADX, RAI2, RASIP1, RBFA, RBM18, RBM20, RBMS1, RC3H2, REEP3, RELB, RELL2, REV1, RFTN1, RFWD3, RFX5, RHBDL2, RHCG, RHOJ, RHOV, RINL, RIOK1, RLN1, RMDN1, RND1, RNF11, RNF114, RNF128, RNF17, RNF181, RNF183, RNF26, RNF4, RP1, RPE, RPL17, RPL39, RPRD1B, RPS11, RPS6KA1, RPS6KA2, RPS6KL1, RPUSD3, RRP1, RRS1, RUNX2, RYR1, S100A7, S100A7A, S100A8, S100A9, S100P, S1PR5, SAA1, SAA2, SACK1A, SAE1, SAMD1, SAMD4A, SAMD9L, SAMHD1, SAP30L, SARS2, SATB1, SCARB2, SCD, SCD5, SCEL, SCNN1B, SCO2, SCPEP1, SDC4, SDF2, SDR16C5, SELL, SEMA3E, SEMA4G, SEMA6A, SEMA6D, SEMA7A, SENP8, SEPHS2, SERINC5, SERPINA3, SERPINB1, SERPINE1, SGPP1, SGPP2, SH3BP5L, SH3RF2, SHBG, SHC1, SHMT2, SIRT1, SKAP2, SLAMF9, SLC11A2, SLC12A6, SLC13A5, SLC15A2, SLC16A4, SLC16A7, SLC1A4, SLC20A1, SLC25A13, SLC25A27, SLC25A28, SLC25A37, SLC26A2, SLC2A5, SLC35A4, SLC35B2, SLC3A2, SLC43A3, SLC44A4, SLC47A2, SLC4A1, SLC4A11, SLC51A, SLC5A10, SLC66A3, SLC6A14, SLC7A1, SLC7A6, SLC9A6, SLC9A7, SLFN5, SLK, SLPI, SLX9, SMAD3, SMAD5, SMOX, SNAI3, SNX25, SNX3, SOAT1, SOCS3, SOCS7, SOD2, SOX6, SP100, SPAG7, SPARC, SPATA13, SPATA7, SPATS2L, SPESP1, SPINK6, SPINT2, SPMIP8, SPOCK1, SPRR2A, SPRR2D, SPRR2E, SPRY2, SPRY4, SPTBN1, SPTLC3, SQLE, SRI, SRSF7, SRSF9, ST3GAL2, ST3GAL5, STAP2, STARD5, STAT1, STAT2, STAT5A, STC1, STK10, STK24, STK25, STK35, STK39, STOML1, STON1, STON2, STRBP, STYK1, SUPT7L, SYDE1, SYDE2, SYNE1, SYT16, SYT7, SYTL2, SYTL5, TACC1, TAF11, TAF5L, TAGLN, TAL2, TAP1, TAP2, TBC1D10B, TBC1D19, TBC1D5, TBC1D8, TBCC, TBCK, TBL1X, TCF4, TCHHL1, TCN1, TCTN2, TDP2, TEKT5, TENM2, TET1, TEX264, TFCP2L1, TFPI2, TGFB3, TGFBRAP1, TGM1, TGM2, TGM5, THBD, THBS1, THBS3, THOP1, THSD7A, TICAM1, TICRR, TIMP3, TINCR, TIRAP, TLCD3A, TLR3, TM9SF1, TMA7, TMC7, TMED10, TMEM106A, TMEM121, TMEM131, TMEM144, TMEM147, TMEM164, TMEM170B, TMEM218, TMEM232, TMEM238, TMEM42, TMEM51, TMEM59L, TMEM97, TMT1A, TMTC4, TNC, TNF, TNFAIP1, TNFAIP2, TNFAIP3, TNFRSF10A, TNFRSF10B, TNFSF14, TNIP1, TNKS2, TNNI2, TNNT1, TNRC6B, TOP2A, TOR1B, TP53AIP1, TP53RK, TPBG, TRABD2A, TRAF3, TRAK1, TRAP1, TRIB2, TRIM11, TRIM14, TRIM26, TRIM27, TRIM59, TRIO, TRMU, TRPV2, TSC22D3, TTC7B, TTC8, TTYH1, TUBA1B, TUBA1C, TUBA4A, TUBB3, TUBB4B, TUFM, TUSC2, TUSC3, TXNDC17, TYW5, U2SURP, UBE2C, UBN2, UBR4, UBXN7, UGDH, UNK, UNKL, UPK2, URB1, URGCP, USB1, USP18, USP35, USP43, USP54, USP6NL, USP8, USPL1, UST, UTRN, VAV1, VAV3, VDR, VEGFA, VGLL3, VGLL4, VMO1, VMP1, VNN1, VPS13C, VPS18, VTCN1, VWA8, WDFY1, WDHD1, WDR1, WDR7, WLS, WNK1, WRAP53, WTAP, WWC1, XAF1, XDH, XK, XPO6, XRCC1, YBX1, YKT6, ZBED2, ZBTB5, ZBTB7C, ZC3H12A, ZC3H18, ZCWPW1, ZFAND3, ZFP3, ZFP36L2, ZFP57, ZNF141, ZNF189, ZNF248, ZNF273, ZNF302, ZNF395, ZNF432, ZNF488, ZNF507, ZNF516, ZNF556, ZNF579, ZNF582, ZNF583, ZNF585A, ZNF607, ZNF608, ZNF623, ZNF638, ZNF674, ZNF682, ZNF704, ZNF710, ZNF773, ZNF784, ZNF878, ZNF883, ZP3, ZRANB1, ZSWIM7
Column: mmc1.xlsx-Sheet8-epith-cell-line
Caption: Multimedia component 1

Genes (1035): AAAS, AACS, ABCB10, ABCB6, ABHD12, ABHD2, ABHD4, ACACA, ACAD9, ACIN1, ACLY, ACOT9, ACSS1, ACSS2, ACTN4, ACTR1A, ADAM15, ADCY5, ADCY9, ADD1, ADH1C, ADH5, ADI1, ADK, ADM5, ADNP2, ADO, ADRA2A, AEBP2, AEN, AGMO, AHCY, AIFM2, AK1, AKAP1, AKR1A1, AKR1B1, AKR7A2, AKT1, ALAS1, ALDH1B1, ALDH4A1, AMBP, AMBRA1, AMIGO2, AMPD2, AMZ2, ANAPC13, ANK1, ANKRD12, ANKRD23, ANKRD36, ANKRD49, ANKRD52, ANO10, ANXA11, ANXA2, ANXA3, AP1M1, AP1M2, AP1S1, AP2M1, AP5Z1, APEX2, APMAP, APOBEC3C, APPBP2, APRT, AQP11, ARF6, ARHGAP1, ARID1A, ARID1B, ARID4B, ARL2, ARL5B, ARRB1, ARRDC2, ARSA, ASCC2, ASPHD1, ASS1, ATAD1, ATAD3A, ATF1, ATF5, ATG3, ATL1, ATP1A1, ATP2C1, ATP6AP1, ATP6V0A4, ATP6V0D1, ATPAF2, B2M, B3GAT3, BANF1, BAZ1A, BCAP31, BIN1, BRAF, BRD10, BRD8, BRMS1, BRPF1, BSG, BTBD1, BTBD6, BTG2, BTG3, C1QTNF6, C1R, C1S, C1orf52, C3, C3orf38, C6orf58, C7orf25, CA2, CACHD1, CACNG4, CADM4, CALM3, CAMSAP2, CANT1, CAPN7, CAPNS1, CAPZB, CASP7, CCDC102A, CCDC124, CCDC127, CCDC142, CCDC43, CCDC74A, CCL2, CCL20, CCM2, CCNT1, CCNT2, CD2BP2, CD44, CD81, CDC26, CDC42EP3, CDC50A, CDK5, CELSR1, CENPA, CEP250, CEP95, CES1, CFB, CGN, CHD1, CHIC2, CHLSN, CHPF, CHTF18, CHUK, CIDEC, CIT, CLCN7, CLDND1, CLEC19A, CLN3, CLNS1A, CLPB, CLPTM1L, CLPX, CLTB, CLU, CNBP, CNEP1R1, CNOT4, CNOT7, CNPY2, COA3, COBL, COG4, COG6, COL18A1, COL4A6, COL5A2, COMMD2, COMMD4, COMMD9, COPS2, COPS6, COPS7B, CORO1B, COTL1, COX14, COX4I1, COX6A1, CPEB2, CPSF7, CREB1, CREB3L1, CRIP2, CRIPT, CRTC2, CRYZL1, CSDE1, CSNK1A1, CSRNP2, CTDNEP1, CTDSP1, CTDSPL, CTDSPL2, CTSD, CXCL1, CXCL2, CXCL3, CXCL5, CXXC5, CYB5R3, CYP24A1, CYP3A5, CYP4F11, CYRIA, DAD1, DAG1, DAP3, DBNL, DCBLD1, DCDC2, DCLK1, DCTN1, DCTPP1, DCUN1D4, DDB1, DDB2, DDX19A, DDX50, DGKZ, DHCR7, DHRS4L2, DIAPH1, DIDO1, DIPK1A, DIS3, DIS3L2, DKK3, DMPK, DMTF1, DNAAF3, DNAJC25, DNAJC27, DNHD1, DNM1, DOCK10, DPP3, DPP9, DPY19L4, DSC2, DUOX2, DUSP16, DUSP4, DYNC1I2, EBP, ECHS1, EDA2R, EDEM3, EEF1A2, EFR3B, EFTUD2, EGR1, EIF3I, EIF3K, EIF3M, EIF4G1, EIF5, ELAC2, ELMOD2, EMB, EMC7, EME2, EML1, EMP3, ENDOG, ENTPD6, EPB41L1, EPB41L4A, EPC2, ERC1, ERCC2, EREG, ERI2, ESF1, ESYT1, ETF1, ETFB, ETS2, EVPL, EXOC1, EXOC3, EXOSC5, EZR, FADS2, FAHD1, FAM220A, FARSA, FAT1, FBRS, FBXL14, FBXL18, FBXO30, FCGBP, FDPS, FEM1C, FEZ2, FGFR1OP2, FGFR4, FIBP, FLII, FN3KRP, FNTA, FOXC1, FOXJ3, FOXRED2, FRMD4B, FRRS1, FSCN1, FST, FUT8, FZD2, FZD6, G6PC3, GABRB3, GALM, GALNT18, GALNT5, GATC, GBA1, GCAT, GDPD3, GDPD5, GET3, GFM2, GFUS, GGCX, GIGYF1, GIN1, GIPC1, GJB1, GLCE, GNAI2, GNAI3, GNG10, GNPAT, GPATCH1, GPBP1, GPC1, GPCPD1, GRAMD1B, GRB2, GSTP1, GTF3C2, GUK1, H1-10, H2AC25, H2AC6, H2AJ, H2AZ2, H2BC11, H3-3B, HACE1, HAUS6, HBP1, HCFC2, HDAC5, HEATR1, HECTD3, HEYL, HGFAC, HIBADH, HLA-B, HLA-C, HMG20A, HMGN2, HMGXB4, HNRNPH3, HNRNPL, HNRNPM, HOGA1, HOXA3, HPS5, HROB, HSD17B10, HSPA1A, HSPA9, HSPBP1, HTT, IBTK, ICMT, ID3, IER3, IER5, IGFBP2, IL6R, IL6ST, ILF3, INSIG1, INTS6, IPO4, IPO9, IRF1, IRF2BPL, IRF9, IRX3, ITFG1, ITPK1, JAK2, JKAMP, KANK2, KATNB1, KCND1, KCNF1, KCTD20, KIN, KLF10, KLF9, KLHDC3, KLHL18, KLHL21, KLHL8, KPNA4, KRR1, KRT19, KRT4, KXD1, LACC1, LAMP1, LAPTM4B, LASP1, LBH, LDOC1, LGSN, LHPP, LIG1, LIMA1, LIMK1, LIPH, LMAN2, LMAN2L, LMNA, LMTK2, LPCAT2, LPGAT1, LPIN1, LRP4, LRPAP1, LRRC14, LRRC8A, LRRN2, LSM10, LSS, LTA4H, LTBP1, LYNX1, MAD1L1, MAD2L1BP, MAFF, MAGT1, MAK16, MAP3K14, MAP4K2, MAP7D1, MAP9, MAPK9, MAPRE2, MARCKSL1, MARVELD1, MAST2, MATN2, MAZ, MBOAT2, MBOAT7, MCFD2, MCM7, MDH2, MED1, MED29, MED9, MEF2D, METTL13, METTL18, MICOS13, MIER3, MILR1, MINK1, MITD1, MIX23, MLXIP, MLYCD, MMAB, MMP24, MON1B, MORC3, MORC4, MPDU1, MPG, MPHOSPH10, MPRIP, MPST, MPV17, MRPL30, MRPL34, MRPL41, MRPL42, MRPL54, MRPS10, MRPS18A, MRPS25, MRPS27, MRPS33, MSANTD4, MSL1, MSL3, MST1R, MSX2, MTCL2, MTPAP, MTX1, MUC16, MVB12A, MVD, MVK, MXD3, MXRA7, MYL12A, MYL6, MYNN, MYO18A, MYO19, MYO1A, MYRF, MZT1, MZT2B, NAA15, NAA25, NAB1, NABP2, NACAD, NACC2, NADK, NCAPH2, NCEH1, NCKIPSD, NCOA3, NDUFA2, NDUFA9, NDUFB2, NDUFB8, NDUFS3, NEDD1, NEDD4, NELFE, NFASC, NFE2L2, NFE2L3, NFIC, NFKBIA, NFKBIB, NFKBIZ, NFU1, NHERF1, NHLRC4, NIBAN2, NICN1, NOC3L, NOC4L, NOSIP, NPC2, NR2F6, NR3C1, NR4A1, NRBP1, NRP2, NRSN2, NSFL1C, NT5DC2, NT5E, NUBP2, NUCB1, NUDC, NUDT14, NUDT16L1, NUDT8, NUFIP2, NUP50, NXN, OAZ1, OBSL1, OGDH, OLFM1, OLFML2A, OSGEP, OSGIN1, OTUB2, P2RY6, PABPN1, PACSIN2, PANX2, PARP4, PAXBP1, PBX2, PCBP1, PCDHAC1, PCDHGC3, PCF11, PCSK9, PCYOX1, PDE4B, PDE8B, PDIA3, PDLIM1, PDXK, PEBP1, PEF1, PEPD, PEX19, PHB1, PHF19, PHF23, PHF3, PHLDA2, PHLDB3, PHPT1, PIGK, PIGS, PIGT, PIN1, PINK1, PKN2, PLCD3, PLEKHA6, PLEKHA7, PLEKHH2, PLK2, PLTP, PLXNA2, PMF1, PMPCB, PNISR, POLDIP2, POLH, POLR1C, POLR2A, POLR2F, POLR3G, POM121, POMGNT1, PPFIBP2, PPIL4, PPM1D, PPM1F, PPOX, PPP1CA, PPP1R10, PPP1R15B, PPP1R7, PPP1R9B, PPP2R1A, PPP4R2, PPT1, PPWD1, PRDX4, PREPL, PRKACA, PRKAR1B, PRKCSH, PRODH, PRPF19, PRPF39, PRPSAP2, PRR15, PRRC2A, PRSS23, PSEN1, PSENEN, PSKH1, PSMB10, PSMB5, PSMB6, PSMC5, PSMD2, PSMD4, PSMG4, PTDSS2, PTGS2, PTP4A1, PTPRM, PTRHD1, PWP1, PXMP4, QNG1, QPCT, RAB1B, RAB21, RAB2B, RAB33B, RAB40B, RAB4A, RAB5A, RAB9A, RAD17, RAP1GAP, RAP2C, RASD1, RASGRP3, RBAK, RBFA, RBM10, RBM12, RBM15, RBM18, RBM39, RBM7, RBMX, RBPJ, RCC2, RCCD1, RCN2, RECK, RECQL5, REPIN1, REST, REV1, RFC1, RFX3, RHEB, RHOC, RIMKLB, RIMOC1, RMDN1, RMDN3, RND3, RNF207, RNF41, RNF6, RNPEP, ROCK1, ROMO1, RPF2, RPL22L1, RPL38, RPL9, RPS26, RPS27A, RPS6KA4, RRM2B, RRP8, RSF1, RTN3, RUSF1, RUVBL2, S100A16, SAA2, SAE1, SAMD11, SAMM50, SAR1B, SAT1, SBDS, SCAF1, SCAF8, SCG2, SDHA, SDHAF1, SDSL, SEC13, SEC24C, SEC61A1, SELE, SEMA3A, SERPINB3, SERPINB6, SERPINB7, SERPINH1, SETD1B, SEZ6L2, SF3B1, SF3B5, SFN, SGCB, SGSM2, SH3BP5L, SH3GL1, SHC1, SHMT1, SLC12A7, SLC16A2, SLC17A4, SLC25A11, SLC25A23, SLC27A4, SLC35G2, SLC38A10, SLC38A2, SLC38A9, SLC39A13, SLC5A11, SLC7A2, SLPI, SMARCD2, SMCHD1, SMCR8, SMPD3, SMS, SND1, SNRNP200, SNX13, SNX16, SNX27, SNX6, SNX8, SOCS5, SOCS6, SOD2, SON, SORT1, SPATA6, SPR, SREBF1, SREBF2, SREK1, SRP14, SRRT, SRSF8, STAC, STAG2, STAT1, STEAP2, STK17A, STK33, STOM, STOML2, STRN4, STX17, STX1B, STX8, SUCO, SUMO3, SUPT6H, TAB2, TADA2A, TAF1A, TAF7, TAGLN, TAGLN2, TALDO1, TANK, TAOK2, TAPT1, TBC1D15, TBC1D16, TBC1D19, TBC1D24, TBK1, TBXAS1, TCN2, TDRD7, TDRKH, TERF2IP, TFDP1, TGFBRAP1, TGM2, TGOLN2, THAP3, THAP5, THBD, THBS1, THUMPD1, TIMM22, TK1, TLE4, TLK2, TLN1, TMA7, TMED3, TMEM156, TMEM209, TMEM214, TMEM234, TMEM59, TMT1B, TMX4, TNC, TNFAIP3, TNFAIP8, TNFSF9, TOM1L2, TOPORS, TOR1AIP2, TPBG, TPGS2, TPR, TPT1, TRAM1, TRAP1, TRAPPC1, TRAPPC2L, TRAPPC9, TRDMT1, TRIM11, TRIM4, TRIM45, TRIOBP, TRNP1, TRPM7, TRUB2, TSEN34, TSEN54, TSPAN4, TTLL12, TTYH3, TUBA1A, TUBA1B, TUBA4A, TUBB2A, TUBB3, TUBB4B, TUG1, TUSC3, TVP23B, TWF2, TXNDC11, TYRO3, TYW5, UBA1, UBAC2, UBB, UBE2D3, UBE2G2, UBE2L6, UBE2V2, UBE3C, UBE4A, UBQLN1, UBXN2B, UCP2, UFM1, UNC45A, UQCRC1, URGCP, USP1, USP35, USP36, USP37, USP48, USP5, USP7, USPL1, VAV1, VCP, VEZF1, VIL1, VPS53, VPS54, VPS72, WDR1, WDR20, WDR26, WDR4, WDR41, WDR43, WDR48, WDR55, WDR75, WDR77, WHAMM, WIPI2, WRAP53, WTAP, XDH, YBX1, YIF1A, YIF1B, ZBED1, ZBED5, ZBTB1, ZBTB11, ZBTB33, ZBTB6, ZC3H11A, ZC3H12A, ZC3H15, ZC3H4, ZC3H6, ZCCHC10, ZCCHC24, ZCCHC8, ZCCHC9, ZER1, ZFP37, ZMYM2, ZNF12, ZNF142, ZNF155, ZNF189, ZNF205, ZNF219, ZNF23, ZNF24, ZNF282, ZNF324, ZNF343, ZNF416, ZNF451, ZNF473, ZNF507, ZNF518B, ZNF558, ZNF567, ZNF576, ZNF579, ZNF596, ZNF618, ZNF627, ZNF629, ZNF644, ZNF671, ZNF764, ZNF765, ZNF766, ZNF770, ZNF8, ZNF837, ZNF845, ZNFX1, ZNRD2, ZRANB1, ZSCAN21
Column: mmc1.xlsx-Sheet8-cell_line_ACE-
Caption: Multimedia component 1

Genes (51): ACSS1, AEBP2, AHCY, ANAPC13, ATP1A1, CCM2, CNBP, CNOT7, CSDE1, DKK3, EMB, EME2, EZR, FEM1C, FRRS1, GNG10, GPATCH1, H2AC25, KATNB1, KLHL8, MAFF, MCM7, MMP24, MPRIP, NAB1, NIBAN2, NRBP1, NUDC, PDE8B, POLR2A, PPP1CA, PRRC2A, PSMB10, PSMC5, QPCT, RCC2, RPL9, SAE1, SNX6, SREK1, SUPT6H, TALDO1, TBC1D16, TDRD7, TRAP1, UBE2G2, UBE2L6, USP1, USP7, VAV1, ZNRD2
Column: mmc1.xlsx-Sheet8-all_A549cell_line_human
Caption: Multimedia component 1

Genes (8): AEBP2, ATP1A1, DKK3, MAFF, NUDC, SAE1, TRAP1, VAV1
Column: mmc1.xlsx-Sheet8-all
Caption: Multimedia component 1

Genes (63): AEBP2, ANKRA2, ATP1A1, C21orf58, C2CD4A, C6orf163, CCDC160, COL22A1, COXFA4L3, CXCL10, DAPP1, DCAF16, DDX23, DDX60, DKK3, EHD4, FHDC1, FKBP1A, FLAD1, FOXO3, GRHL1, HCAR3, HEXIM2, IFI44L, IFITM1, IL1A, ING5, ITPRIP, KCNH2, KCNRG, KIAA1671, MAFF, MCTS1, MPI, MX2, NEDD9, NUDC, OAS2, OAS3, PARP12, PCDH12, PIK3IP1, PLAAT4, PRKX, RFTN1, S100A8, SAE1, SAMD9L, SEMA3E, SPRR2A, SPTLC3, STARD5, STK24, TAF11, TBC1D10B, TIRAP, TNFAIP2, TOR1B, TRAP1, TRIM14, UPK2, VAV1, YKT6
Column: mmc1.xlsx-Sheet8-human_and_epi
Caption: Multimedia component 1

Paper: PMC7857074
